Paper: PMC10335677 (part 2 of 2)
Source: Rummagene, which extracts columns of genes from supplementary tables. Genes are given as human symbols even where the study used another organism, and not in the table's order.

Column: pbio.3002161.s009.xls-SETD1A_siRNA_DEGs-Ensembl_ID
Genes (1265): AADAC, ABCA13, ABCA4, ABCA5, ABCA7, ABCB1, ABCC2, ABCC9, ABCG1, ABCG2, ABI3, ABL2, ABLIM2, ABLIM3, ABTB3, ACAD10, ACBD7, ACKR3, ACSL5, ACSM4, ACSM6, ACTN2, ACVR1C, ADAM21, ADAM28, ADAMTS10, ADAMTS16, ADAMTS6, ADAMTS9, ADAMTSL2, ADCY8, ADD2, ADGRE1, ADGRF4, ADGRF5, ADGRG4, ADGRL4, ADPRHL1, ADTRP, AFG1L, AGA, AGAP2, AGGF1, AK8, AKNAD1, AKR1B1, AKR1B10, AKR1C4, AKR1C8, ALDH16A1, ALDH6A1, ALOXE3, AMPD3, AMTN, ANK1, ANK3, ANKRD1, ANKRD18B, ANKRD24, ANKRD30B, ANKRD45, ANKRD55, ANKRD7, ANO4, ANO8, ANOS1, ANTXR2, ANXA13, AOX1, APLP1, APOL4, AQP6, AREG, ARHGAP15, ARHGAP33, ARHGAP4, ARHGAP40, ARHGAP6, ARHGAP9, ARHGDIB, ARL14, ARL6IP6, ARL9, ARPIN, ARRDC4, ART5, ARTN, ASAP2, ASB5, ATP10A, ATP10B, ATP1A2, ATP2B2, ATP6V0D2, ATP8A2, ATP8B4, ATRAID, B3GALT1, B3GALT5, B3GALT9, B3GAT3, B4GALNT4, BANF1, BCAM, BCDIN3D, BCL2A1, BCL7A, BDKRB1, BDNF, BEST3, BEX3, BGN, BICDL2, BIRC3, BLID, BMF, BMP2, BMPER, BRI3BP, BRICD5, BRINP2, BTBD2, BTG4, C10orf90, C11orf96, C12orf42, C12orf57, C12orf75, C19orf81, C1orf116, C1orf122, C2CD4C, C2orf81, C3AR1, C3orf52, C4orf54, C5, C6orf120, C7, C7orf57, CA1, CA11, CA12, CA13, CA3, CABP7, CACNA1E, CACNA2D4, CACNG6, CADPS, CALB1, CALCB, CALY, CAMK1G, CAPN14, CAPZA3, CARD6, CARF, CASKIN1, CASP1, CASP4, CASS4, CASTOR1, CATSPER1, CAVIN2, CBX5, CBX8, CCDC122, CCDC141, CCDC144A, CCDC148, CCDC191, CCDC195, CCDC198, CCDC34, CCDC39, CCDC51, CCDC60, CCDC71, CCDC74B, CCDC92, CCHCR1, CCKAR, CCKBR, CCL20, CCL24, CCM2L, CCR4, CCRL2, CD163, CD163L1, CD177, CD180, CD207, CD22, CD274, CD3D, CD6, CD82, CD83, CD96, CD99, CDCP1, CDH1, CDH20, CDH4, CDK5RAP3, CDKN2C, CDKN2D, CEACAM19, CEACAM20, CELF2, CELSR1, CENPH, CETN3, CFAP119, CFAP126, CFAP263, CFAP300, CFAP57, CFAP58, CFAP68, CGB8, CHI3L2, CHRM5, CHRNA9, CHRNB4, CHST1, CHST11, CIDEA, CIMAP1B, CIRBP, CLDN15, CLDN2, CLEC19A, CLEC4F, CLIC2, CLMB, CLMP, CNNM1, CNPY4, CNRIP1, COL13A1, COL15A1, COL17A1, COL18A1, COL19A1, COL26A1, COL28A1, COL2A1, COL3A1, COL4A4, COL4A5, COL6A5, COL9A2, COLGALT2, COMTD1, COX6B2, COX7A1, CPA4, CPAMD8, CPEB2, CPED1, CPNE4, CPSF3, CRACDL, CRACR2B, CRELD2, CRIP1, CRISPLD2, CRLF1, CRYAB, CRYL1, CSF2, CSGALNACT1, CSMD3, CSRNP3, CTF1, CTHRC1, CTNNA3, CTSA, CTSE, CTSS, CTXN1, CUBN, CUEDC2, CXCL14, CXCL8, CXXC5, CYB5D2, CYP1A1, CYP26C1, CYP2A6, CYP2A7, CYP4F3, CYP4V2, CYRIA, CYS1, CYTH4, D2HGDH, DAW1, DBNDD1, DCAF4L1, DCAKD, DCC, DCDC2C, DCLK1, DDAH2, DEMA1, DENND2A, DENND6B, DEPDC4, DGKG, DGKI, DHFR, DHFR2, DHRS9, DHTKD1, DIAPH2, DKK2, DLGAP1, DMTN, DNAAF3, DNAH1, DNAH11, DNAH3, DNAJC12, DNER, DNM3, DOCK10, DOCK3, DOCK4, DPF3, DPH6, DPM3, DPP4, DPY19L2, DPYSL2, DRD1, DSN1, DSP, DTD2, DTYMK, DUSP10, DUSP5, DUT, DYNC1I1, DYNC2I2, E2F1, EBF4, EBI3, EDIL3, EDN2, EFEMP2, EFNA2, EFR3B, EGFR, EHD1, EHHADH, EID2B, ELAPOR1, ELMOD1, EME1, EMID1, ENAM, ENHO, ENKUR, ENTHD1, ENTPD8, ENTREP1, EPB41L4A, EPG5, EPHA10, EPHB1, EPHX2, EPPK1, EREG, ERI2, ERLN, ERVMER34-1, ESM1, ETFBKMT, ETV7, EYS, F2R, F2RL2, FAM107B, FAM167A, FAM180A, FAM234A, FAM24B, FAM9B, FANCF, FBF1, FBLIM1, FBLL1, FBN3, FBXL8, FBXO48, FCMR, FCRLA, FCRLB, FCSK, FEM1A, FGF1, FGF14, FGF17, FGF9, FIS1, FKBP1B, FLG2, FLNC, FLOT2, FLYWCH2, FMN2, FN3K, FNDC1, FOCAD, FOLR1, FOLR3, FOS, FOSL1, FOXG1, FOXH1, FOXN4, FOXS1, FRMD4A, FRMD6, FRMPD1, FSCN1, FSTL4, FXYD6, G0S2, GAB2, GABBR2, GABPB2, GABRA5, GAD1, GADD45B, GALM, GALNT14, GALNT5, GALR3, GAREM1, GBP1, GBP2, GBP3, GCNT4, GCSAML, GEM, GFOD1, GFRA1, GGTA1, GGTLC2, GJC2, GLDC, GLI1, GLIPR1, GMFG, GNG7, GNGT1, GNGT2, GNRHR, GP1BA, GPAT3, GPC4, GPIHBP1, GPNMB, GPR39, GPR65, GPT, GRIA1, GRIK2, GRIN2A, GRPR, GSG1, GSTM2, GSTZ1, GTF2H5, GTF2IRD2, GTF2IRD2B, GULP1, GXYLT2, H1-1, H2AC15, H2BC15, H3C15, H3C2, H3C6, H4C1, H4C11, H4C5, H4C8, H4C9, HAUS4, HAVCR2, HCAR3, HCLS1, HCRTR1, HDAC4, HDAC9, HDDC3, HDGF, HECW2, HEPHL1, HES1, HEXIM2, HEY1, HFE, HHAT, HHIPL1, HHLA2, HID1, HIRIP3, HK2, HKDC1, HMCN2, HMGCL, HMGN1, HMGN5, HMHB1, HMX2, HNF4A, HOATZ, HOXA1, HR, HRG, HRNR, HSD17B6, HSF4, HSPA4L, HSPB8, HTR2A, HTRA1, HYAL1, HYDIN, IFIT3, IFT43, IFT81, IFT88, IGDCC3, IGF2, IGF2BP3, IGFBP7, IGFN1, IGLON5, IKZF3, IL15RA, IL17D, IL18RAP, IL1A, IL1RAPL1, IL20RA, IL24, IL4I1, IL6R, IL7R, IMPA2, INAVA, ING4, INSC, INSYN2B, INTS2, IQSEC3, IRAK2, IRF6, IRS4, IRX6, ISLR2, ITGA2, ITGA4, ITGA5, ITGAM, ITGAX, ITGB3, ITGB4, IVL, JAG2, JPH4, KAT14, KAZALD1, KBTBD8, KCNH2, KCNIP1, KCNJ2, KCNJ5, KCNMA1, KCNQ3, KCNQ5, KDM4D, KIAA1210, KIAA1755, KICS2, KIF26B, KIFC2, KISS1, KITLG, KLF8, KLHL21, KLHL27, KLHL38, KPTN, KRABD2, KRT14, KRT15, KRT17, KRT34, KRT7, KRT79, KRTAP20-4, KRTAP5-7, KYNU, LACC1, LAMA1, LAMA4, LAMA5, LAMB3, LAPTM5, LBH, LCMT2, LCP1, LDLRAD4, LETM2, LGI3, LGR5, LIMA1, LIN28B, LIN7A, LIPH, LKAAEAR1, LMBRD2, LMF1, LOC122526780, LOC124902694, LPXN, LRCOL1, LRIG3, LRRC2, LRRC23, LRRC27, LRRC45, LRRC7, LRRC8E, LRRCC1, LTF, LY6K, LY96, LYN, MAB21L3, MADCAM1, MAGEB17, MAGI2, MAOA, MAP2, MAP2K3, MAP2K6, MARCHF10, MARCHF4, MARCHF9, MARCKSL1, MARCO, MBLAC1, MCEE, MDFI, ME3, MEAK7, MEGF10, MEOX1, METTL25B, MGAM, MGLL, MILR1, MINPP1, MITF, MLC1, MMP1, MMP12, MMP19, MMP20, MMP3, MMP9, MN1, MOB3A, MORN1, MOXD1, MPL, MPP4, MPPED2, MPZ, MRM2, MRPL51, MRPS33, MSI1, MSLN, MT2A, MTLN, MTMR7, MTMR9, MUC19, MUC3A, MXD3, MYC, MYCL, MYCN, MYCT1, MYH15, MYH2, MYL10, MYLK, MYO1F, MYO7B, MYOCD, MYOF, MYOZ2, MYPN, NAA11, NABP1, NACC2, NAGPA, NALCN, NAT16, NAV3, NCEH1, NCKAP5, NEK9, NEURL3, NFATC2, NFE2L3, NGF, NIPAL3, NIPAL4, NKAIN4, NKG7, NLRP1, NLRP3, NMRK1, NOL4, NOS1, NOS3, NOTCH3, NOXA1, NPAS3, NPM2, NPTXR, NPW, NR0B1, NR1D1, NR4A3, NRBP2, NRG1, NRIP3, NRTN, NT5E, NTN3, NTNG1, NUCKS1, NUDT12, NUDT18, NUP210, NWD1, NXPH2, NYAP2, OBSL1, ODAPH, OLAH, OLFML2A, OLFML3, OPTC, OR10H5, OR10J1, OR10J4, OR13G1, OR14A2, OR1C1, OR2T8, OR4F15, OR6F1, OR9H1, OSGIN1, OTOGL, OXLD1, P2RX6, PAAF1, PABPN1, PACSIN1, PAG1, PALM, PAN2, PAPPA, PAPPA2, PAQR3, PAQR4, PATE4, PAX5, PAX8, PCDH15, PCDH18, PCDHA3, PCDHB10, PCDHB12, PCDHB16, PCDHB2, PCDHGA8, PCDHGA9, PCSK4, PDCD1LG2, PDE11A, PDE1C, PDE4D, PDE6B, PDE7B, PDGFB, PDGFD, PDZD4, PDZRN3, PEAR1, PECAM1, PEX10, PEX39, PFKFB1, PGCKA1, PGLS, PHACTR1, PHETA2, PHKG1, PHYHIP, PI15, PIEZO2, PIF1, PIGX, PIK3C2G, PIK3CG, PIM1, PIMREG, PIP5K1B, PIWIL2, PKD1L2, PKIB, PKN1, PLA2G4C, PLB1, PLCG2, PLCXD3, PLCZ1, PLEKHA4, PLEKHG7, PLEKHH3, PLEKHM1, PLIN2, PLPPR4, PMEPA1, PMVK, PNLIPRP3, POGLUT3, POU2AF1, POU3F3, PPARG, PPARGC1B, PPFIA2, PPIF, PPP1R17, PPP1R1A, PPP1R1C, PPP1R35, PPY, PRAMEF12, PRDM5, PRELP, PRIM1, PRIMPOL, PRKAG2, PRKCE, PRKCG, PROS1, PRR29, PRR36, PRR9, PRRT2, PRSS35, PSG1, PSG11, PSG2, PSG4, PSG5, PSG6, PSG7, PSG8, PSG9, PTGIS, PTGR2, PTK2B, PTK6, PTMA, PTMS, PTP4A3, PTPN22, PTPRB, PTPRH, PTPRM, PTPRN2, PTPRR, PTX3, PYDC2, PYROXD2, R3HDML, RAB27B, RAC2, RAC3, RAD50, RAET1E, RAET1L, RAPGEF5, RARB, RARRES2, RASGRF1, RASGRP2, RASGRP3, RASSF7, RBM19, RBM43, RCCD1, RCSD1, RDH8, RECQL5, REEP2, RELN, REXO5, RGCC, RGL2, RGS2, RGS4, RGS7, RHOBTB1, RHPN1, RIMBP3, RMI2, RMND5A, RNASE10, RNASE7, RNF103-CHMP3, RNF125, RNF150, RNF224, RNF43, RNF6, RNFT2, ROBO4, ROS1, RPA3, RPE65, RPL39L, RPL3L, RPP25L, RRAD, RTBDN, RTL3, RYR2, S100A5, S1PR1, S1PR5, SAMD1, SAMD11, SAMD5, SAMD9L, SAPCD2, SAT1, SBK1, SBK2, SBSN, SCAND1, SCART1, SCEL, SCG2, SCG5, SCGB2B2, SCN1A, SCN2B, SCN3B, SCN4A, SCN4B, SCRN3, SCUBE1, SDC2, SDHAF4, SDSL, SEMA3B, SEMA3E, SEMA3F, SEMA3G, SEMA5A, SEMA6B, SEMA6D, SEMA7A, SEPTIN1, SERPINA9, SERPINB5, SERPINB7, SERPINB8, SERPINF1, SERTM1, SETD1A, SGIP1, SGPP2, SH2D2A, SH3RF2, SH3TC2, SHC2, SHC4, SIGLEC10, SIGLEC15, SIGLEC9, SIX5, SKOR1, SLAIN1, SLAMF7, SLAMF9, SLC12A7, SLC12A8, SLC16A12, SLC18A3, SLC22A17, SLC24A4, SLC25A48, SLC26A9, SLC28A3, SLC2A4RG, SLC2A9, SLC30A3, SLC34A3, SLC35E2B, SLC35E4, SLC35F4, SLC38A10, SLC5A9, SLC6A12, SLC6A15, SLC7A10, SLC7A3, SLC8A1, SLC9A2, SLC9A9, SLC9B2, SLCO1B3, SLCO2B1, SLCO5A1, SLFN13, SLIT3, SMAD6, SMIM10L2A, SMIM14, SMIM21, SMIM30, SMPDL3B, SNAI2, SNAI3, SNCB, SNCG, SNUPN, SOCS1, SOCS3, SOSTDC1, SOX18, SOX2, SP110, SP140, SP5, SPANXB1, SPANXC, SPANXD, SPANXN1, SPANXN3, SPATA2, SPATA31C1, SPATA31F1, SPDYE3, SPMIP9, SPOCD1, SPOCK1, SPON1, SPOP, SPP1, SPPL2B, SPRN, SPTA1, SPX, SRBD1, SRGAP1, SRGN, SRPX, SSH3, SSPN, ST14, ST6GALNAC1, ST6GALNAC4, ST8SIA5, STAC, STC2, STK32C, STMN3, STMN4, STPG2, STPG3, STX11, STYK1, SUGCT, SUMF1, SUMF2, SVEP1, SYBU, SYCE1, SYCE1L, SYNC, SYNDIG1, SYNPR, SYT12, SYT13, SYTL2, SYTL3, SYTL5, TADA3, TAF4B, TAFA2, TAGLN3, TCEA2, TCEAL2, TCEAL3, TCN1, TCP11, TCTN1, TEK, TEKT5, TENT5D, TES, TESMIN, TESPA1, TFEC, TG, TGFBI, TGFBR3L, THBS1, THOC7, THRB, THSD4, TIMM17B, TJP3, TKFC, TLCD3B, TLE2, TLE4, TLE6, TLR4, TMC7, TMEM107, TMEM116, TMEM121, TMEM132E, TMEM141, TMEM154, TMEM156, TMEM17, TMEM176A, TMEM176B, TMEM232, TMEM244, TMEM271, TMEM40, TMEM45A, TMEM52B, TMEM59L, TMEM79, TMEM91, TMSB4X, TMT1A, TMTC2, TNFAIP3, TNFRSF8, TNFRSF9, TNFSF8, TNNC1, TNNT1, TNNT2, TNS2, TPRG1L, TPRX2, TRAF1, TRAPPC6A, TREML2, TRIB1, TRIB2, TRIL, TRIM54, TRIM66, TRIM74, TRMT1L, TRPC4, TRPM6, TRPV2, TSPAN11, TSPAN18, TSPOAP1, TTN, TYMP, TYRP1, UNC5CL, UNC5D, UPP2, USP18, USP53, UST, VAT1L, VAV1, VEGFC, VEPH1, VGLL3, VNN1, VSTM2L, VWA2, WBP2NL, WDFY4, WDR31, WFDC10B, WFDC12, WFDC3, WIPI1, WNT11, WNT5B, WNT6, WT1, XIRP2, XKR9, XPC, XRCC4, YOD1, ZACN, ZBED2, ZBED8, ZBTB16, ZBTB32, ZBTB38, ZDHHC12, ZFP2, ZFP41, ZNF114, ZNF138, ZNF296, ZNF334, ZNF362, ZNF429, ZNF467, ZNF474, ZNF503, ZNF572, ZNF582, ZNF606, ZNF624, ZNF688, ZNF726, ZNF730, ZNF774, ZNF783, ZNF793, ZNF804A, ZNF837, ZRANB3, ZSWIM9

Column: pbio.3002161.s009.xls-SETD1A_siRNA_DEGs-Ensembl_Symbol
Genes (1268): AADAC, ABCA13, ABCA4, ABCA5, ABCA7, ABCB1, ABCC2, ABCC9, ABCG1, ABCG2, ABI3, ABL2, ABLIM2, ABLIM3, ABTB3, ACAD10, ACBD7, ACKR3, ACSL5, ACSM4, ACSM6, ACTN2, ACVR1C, ADAM21, ADAM28, ADAMTS10, ADAMTS16, ADAMTS6, ADAMTS9, ADAMTSL2, ADCY8, ADD2, ADGRE1, ADGRF4, ADGRF5, ADGRG4, ADGRL4, ADPRHL1, ADTRP, AFG1L, AGA, AGAP2, AGGF1, AK8, AKNAD1, AKR1B1, AKR1B10, AKR1C4, AKR1C8, ALDH16A1, ALDH6A1, ALOXE3, AMPD3, AMTN, ANK1, ANK3, ANKRD1, ANKRD18B, ANKRD24, ANKRD30B, ANKRD45, ANKRD55, ANKRD7, ANO4, ANO8, ANOS1, ANTXR2, ANXA13, AOX1, APLP1, APOL4, AQP6, AREG, ARHGAP15, ARHGAP33, ARHGAP4, ARHGAP40, ARHGAP6, ARHGAP9, ARHGDIB, ARL14, ARL6IP6, ARL9, ARPIN, ARRDC4, ART5, ARTN, ASAP2, ASB5, ATP10A, ATP10B, ATP1A2, ATP2B2, ATP6V0D2, ATP8A2, ATP8B4, ATRAID, B3GALT1, B3GALT5, B3GALT9, B3GAT3, B4GALNT4, BANF1, BCAM, BCDIN3D, BCL2A1, BCL7A, BDKRB1, BDNF, BEST3, BEX3, BGN, BICDL2, BIRC3, BLID, BMF, BMP2, BMPER, BRI3BP, BRICD5, BRINP2, BTBD2, BTG4, C10orf90, C11orf96, C12orf42, C12orf57, C12orf75, C19orf81, C1orf116, C1orf122, C2CD4C, C2orf81, C3AR1, C3orf52, C4orf54, C5, C6orf120, C7, C7orf57, CA1, CA11, CA12, CA13, CA3, CABP7, CACNA1E, CACNA2D4, CACNG6, CADPS, CALB1, CALCB, CALY, CAMK1G, CAPN14, CAPZA3, CARD6, CARF, CASKIN1, CASP1, CASP4, CASS4, CASTOR1, CATSPER1, CAVIN2, CBX5, CBX8, CCDC122, CCDC141, CCDC144A, CCDC148, CCDC191, CCDC195, CCDC198, CCDC34, CCDC39, CCDC51, CCDC60, CCDC71, CCDC74B, CCDC92, CCHCR1, CCKAR, CCKBR, CCL20, CCL24, CCM2L, CCR4, CCRL2, CD163, CD163L1, CD177, CD180, CD207, CD22, CD274, CD3D, CD6, CD82, CD83, CD96, CD99, CDCP1, CDH1, CDH20, CDH4, CDK5RAP3, CDKN2C, CDKN2D, CEACAM19, CEACAM20, CELF2, CELSR1, CENPH, CETN3, CFAP119, CFAP126, CFAP263, CFAP300, CFAP57, CFAP58, CFAP68, CGB8, CHI3L2, CHRM5, CHRNA9, CHRNB4, CHST1, CHST11, CIDEA, CIMAP1B, CIRBP, CLDN15, CLDN2, CLEC19A, CLEC4F, CLIC2, CLMB, CLMP, CNNM1, CNPY4, CNRIP1, COL13A1, COL15A1, COL17A1, COL18A1, COL19A1, COL26A1, COL28A1, COL2A1, COL3A1, COL4A4, COL4A5, COL6A5, COL9A2, COLGALT2, COMTD1, COX6B2, COX7A1, CPA4, CPAMD8, CPEB2, CPED1, CPNE4, CPSF3, CRACDL, CRACR2B, CRELD2, CRIP1, CRISPLD2, CRLF1, CRYAB, CRYL1, CSF2, CSGALNACT1, CSMD3, CSRNP3, CTF1, CTHRC1, CTNNA3, CTSA, CTSE, CTSS, CTXN1, CUBN, CUEDC2, CXCL14, CXCL8, CXXC5, CYB5D2, CYP1A1, CYP26C1, CYP2A6, CYP2A7, CYP4F3, CYP4V2, CYRIA, CYS1, CYTH4, D2HGDH, DAW1, DBNDD1, DCAF4L1, DCAKD, DCC, DCDC2C, DCLK1, DDAH2, DEMA1, DENND2A, DENND6B, DEPDC4, DGKG, DGKI, DHFR, DHFR2, DHRS9, DHTKD1, DIAPH2, DKK2, DLGAP1, DMTN, DNAAF3, DNAH1, DNAH11, DNAH3, DNAJC12, DNER, DNM3, DOCK10, DOCK3, DOCK4, DPF3, DPH6, DPM3, DPP4, DPY19L2, DPYSL2, DRD1, DSN1, DSP, DTD2, DTYMK, DUSP10, DUSP5, DUT, DYNC1I1, DYNC2I2, E2F1, EBF4, EBI3, EDIL3, EDN2, EFEMP2, EFNA2, EFR3B, EGFR, EHD1, EHHADH, EID2B, ELAPOR1, ELMOD1, EME1, EMID1, ENAM, ENHO, ENKUR, ENTHD1, ENTPD8, ENTREP1, EPB41L4A, EPG5, EPHA10, EPHB1, EPHX2, EPPK1, EREG, ERI2, ERLN, ERVMER34-1, ESM1, ETFBKMT, ETV7, EYS, F2R, F2RL2, FAM107B, FAM167A, FAM180A, FAM234A, FAM24B, FAM9B, FANCF, FBF1, FBLIM1, FBLL1, FBN3, FBXL8, FBXO48, FCMR, FCRLA, FCRLB, FCSK, FEM1A, FGF1, FGF14, FGF17, FGF9, FIS1, FKBP1B, FLG2, FLNC, FLOT2, FLYWCH2, FMN2, FN3K, FNDC1, FOCAD, FOLR1, FOLR3, FOS, FOSL1, FOXG1, FOXH1, FOXN4, FOXS1, FRMD4A, FRMD6, FRMPD1, FSCN1, FSTL4, FXYD6, G0S2, GAB2, GABBR2, GABPB2, GABRA5, GAD1, GADD45B, GALM, GALNT14, GALNT5, GALR3, GAREM1, GBP1, GBP2, GBP3, GCNT4, GCSAML, GEM, GFOD1, GFRA1, GGTA1, GGTLC2, GJC2, GLDC, GLI1, GLIPR1, GMFG, GNG7, GNGT1, GNGT2, GNRHR, GP1BA, GPAT3, GPC4, GPIHBP1, GPNMB, GPR39, GPR65, GPT, GRIA1, GRIK2, GRIN2A, GRPR, GSG1, GSTM2, GSTZ1, GTF2H5, GTF2IRD2, GTF2IRD2B, GULP1, GXYLT2, H1-1, H2AC15, H2BC15, H3C15, H3C2, H3C6, H4C1, H4C11, H4C5, H4C8, H4C9, HAUS4, HAVCR2, HCAR3, HCLS1, HCRTR1, HDAC4, HDAC9, HDDC3, HDGF, HECW2, HEPHL1, HES1, HEXIM2, HEY1, HFE, HHAT, HHIPL1, HHLA2, HID1, HIRIP3, HK2, HKDC1, HMCN2, HMGCL, HMGN1, HMGN5, HMHB1, HMX2, HNF4A, HOATZ, HOXA1, HR, HRG, HRNR, HSD17B6, HSF4, HSPA4L, HSPB8, HTR2A, HTRA1, HYAL1, HYDIN, IFIT3, IFT43, IFT81, IFT88, IGDCC3, IGF2, IGF2BP3, IGFBP7, IGFN1, IGLON5, IKZF3, IL15RA, IL17D, IL18RAP, IL1A, IL1RAPL1, IL20RA, IL24, IL4I1, IL6R, IL7R, IMPA2, INAVA, ING4, INSC, INSYN2B, INTS2, IQSEC3, IRAK2, IRF6, IRS4, IRX6, ISLR2, ITGA2, ITGA4, ITGA5, ITGAM, ITGAX, ITGB3, ITGB4, IVL, JAG2, JPH4, KAT14, KAZALD1, KBTBD8, KCNH2, KCNIP1, KCNJ2, KCNJ5, KCNMA1, KCNQ3, KCNQ5, KDM4D, KIAA1210, KIAA1755, KICS2, KIF26B, KIFC2, KISS1, KITLG, KLF8, KLHL21, KLHL27, KLHL38, KPTN, KRABD2, KRT14, KRT15, KRT17, KRT34, KRT7, KRT79, KRTAP20-4, KRTAP5-7, KYNU, LACC1, LAMA1, LAMA4, LAMA5, LAMB3, LAPTM5, LBH, LCMT2, LCP1, LDLRAD4, LETM2, LGI3, LGR5, LIMA1, LIN28B, LIN7A, LIPH, LKAAEAR1, LMBRD2, LMF1, LOC122526780, LOC124902694, LPXN, LRCOL1, LRIG3, LRRC2, LRRC23, LRRC27, LRRC45, LRRC7, LRRC8E, LRRCC1, LTF, LY6K, LY96, LYN, MAB21L3, MADCAM1, MAGEB17, MAGI2, MAOA, MAP2, MAP2K3, MAP2K6, MARCHF10, MARCHF4, MARCHF9, MARCKSL1, MARCO, MBLAC1, MCEE, MDFI, ME3, MEAK7, MEGF10, MEOX1, METTL25B, MGAM, MGLL, MILR1, MINPP1, MITF, MLC1, MMP1, MMP12, MMP19, MMP20, MMP3, MMP9, MN1, MOB3A, MORN1, MOXD1, MPL, MPP4, MPPED2, MPZ, MRM2, MRPL51, MRPS33, MSI1, MSLN, MT2A, MTLN, MTMR7, MTMR9, MUC19, MUC3A, MXD3, MYC, MYCL, MYCN, MYCT1, MYH15, MYH2, MYL10, MYLK, MYO1F, MYO7B, MYOCD, MYOF, MYOZ2, MYPN, NAA11, NABP1, NACC2, NAGPA, NALCN, NAT16, NAV3, NCEH1, NCKAP5, NEK9, NEURL3, NFATC2, NFE2L3, NGF, NIPAL3, NIPAL4, NKAIN4, NKG7, NLRP1, NLRP3, NMRK1, NOL4, NOS1, NOS3, NOTCH3, NOX5, NOXA1, NPAS3, NPEPL1, NPM2, NPTXR, NPW, NR0B1, NR1D1, NR4A3, NRBP2, NRG1, NRIP3, NRTN, NT5E, NTN3, NTNG1, NUCKS1, NUDT12, NUDT18, NUP210, NWD1, NXPH2, NYAP2, OBSL1, ODAPH, OLAH, OLFML2A, OLFML3, OPTC, OR10H5, OR10J1, OR10J4, OR13G1, OR14A2, OR1C1, OR2T8, OR4F15, OR6F1, OR9H1, OSGIN1, OTOGL, OXLD1, P2RX6, PAAF1, PABPN1, PACSIN1, PAG1, PALM, PAN2, PAPPA, PAPPA2, PAQR3, PAQR4, PATE4, PAX5, PAX8, PCDH15, PCDH18, PCDHA3, PCDHB10, PCDHB12, PCDHB16, PCDHB2, PCDHGA8, PCDHGA9, PCSK4, PDCD1LG2, PDE11A, PDE1C, PDE4D, PDE6B, PDE7B, PDGFB, PDGFD, PDZD4, PDZRN3, PEAR1, PECAM1, PEX10, PEX39, PFKFB1, PGCKA1, PGLS, PHACTR1, PHETA2, PHKG1, PHYHIP, PI15, PIEZO2, PIF1, PIGX, PIK3C2G, PIK3CG, PIM1, PIMREG, PIP5K1B, PIWIL2, PKD1L2, PKIB, PKN1, PLA2G4C, PLB1, PLCG2, PLCXD3, PLCZ1, PLEKHA4, PLEKHG7, PLEKHH3, PLEKHM1, PLIN2, PLPPR4, PMEPA1, PMVK, PNLIPRP3, POGLUT3, POU2AF1, POU3F3, PPARG, PPARGC1B, PPFIA2, PPIF, PPP1R17, PPP1R1A, PPP1R1C, PPP1R35, PPY, PRAMEF12, PRDM5, PRELP, PRIM1, PRIMPOL, PRKAG2, PRKCE, PRKCG, PROS1, PRR29, PRR36, PRR9, PRRT2, PRSS35, PSG1, PSG11, PSG2, PSG4, PSG5, PSG6, PSG7, PSG8, PSG9, PTGIS, PTGR2, PTK2B, PTK6, PTMA, PTMS, PTP4A3, PTPN22, PTPRB, PTPRH, PTPRM, PTPRN2, PTPRR, PTX3, PYDC2, PYROXD2, R3HDML, RAB27B, RAB35, RAC2, RAC3, RAD50, RAET1E, RAET1L, RAPGEF5, RARB, RARRES2, RASGRF1, RASGRP2, RASGRP3, RASSF7, RBM19, RBM43, RCCD1, RCSD1, RDH8, RECQL5, REEP2, RELN, REXO5, RGCC, RGL2, RGS2, RGS4, RGS7, RHOBTB1, RHPN1, RIMBP3, RMI2, RMND5A, RNASE10, RNASE7, RNF103-CHMP3, RNF125, RNF150, RNF224, RNF43, RNF6, RNFT2, ROBO4, ROS1, RPA3, RPE65, RPL39L, RPL3L, RPP25L, RRAD, RTBDN, RTL3, RYR2, S100A5, S1PR1, S1PR5, SAMD1, SAMD11, SAMD5, SAMD9L, SAPCD2, SAT1, SBK1, SBK2, SBSN, SCAND1, SCART1, SCEL, SCG2, SCG5, SCGB2B2, SCN1A, SCN2B, SCN3B, SCN4A, SCN4B, SCRN3, SCUBE1, SDC2, SDHAF4, SDSL, SEMA3B, SEMA3E, SEMA3F, SEMA3G, SEMA5A, SEMA6B, SEMA6D, SEMA7A, SEPTIN1, SERPINA9, SERPINB5, SERPINB7, SERPINB8, SERPINF1, SERTM1, SETD1A, SGIP1, SGPP2, SH2D2A, SH3RF2, SH3TC2, SHC2, SHC4, SIGLEC10, SIGLEC15, SIGLEC9, SIX5, SKOR1, SLAIN1, SLAMF7, SLAMF9, SLC12A7, SLC12A8, SLC16A12, SLC18A3, SLC22A17, SLC24A4, SLC25A48, SLC26A9, SLC28A3, SLC2A4RG, SLC2A9, SLC30A3, SLC34A3, SLC35E2B, SLC35E4, SLC35F4, SLC38A10, SLC5A9, SLC6A12, SLC6A15, SLC7A10, SLC7A3, SLC8A1, SLC9A2, SLC9A9, SLC9B2, SLCO1B3, SLCO2B1, SLCO5A1, SLFN13, SLIT3, SMAD6, SMIM10L2A, SMIM14, SMIM21, SMIM30, SMPDL3B, SNAI2, SNAI3, SNCB, SNCG, SNUPN, SOCS1, SOCS3, SOSTDC1, SOX18, SOX2, SP110, SP140, SP5, SPANXB1, SPANXC, SPANXD, SPANXN1, SPANXN3, SPATA2, SPATA31C1, SPATA31F1, SPDYE3, SPMIP9, SPOCD1, SPOCK1, SPON1, SPOP, SPP1, SPPL2B, SPRN, SPTA1, SPX, SRBD1, SRGAP1, SRGN, SRPX, SSH3, SSPN, ST14, ST6GALNAC1, ST6GALNAC4, ST8SIA5, STAC, STC2, STK32C, STMN3, STMN4, STPG2, STPG3, STX11, STYK1, SUGCT, SUMF1, SUMF2, SVEP1, SYBU, SYCE1, SYCE1L, SYNC, SYNDIG1, SYNPR, SYT12, SYT13, SYTL2, SYTL3, SYTL5, TADA3, TAF4B, TAFA2, TAGLN3, TCEA2, TCEAL2, TCEAL3, TCN1, TCP11, TCTN1, TEK, TEKT5, TENT5D, TES, TESMIN, TESPA1, TFEC, TG, TGFBI, TGFBR3L, THBS1, THOC7, THRB, THSD4, TIMM17B, TJP3, TKFC, TLCD3B, TLE2, TLE4, TLE6, TLR4, TMC7, TMEM107, TMEM116, TMEM121, TMEM132E, TMEM141, TMEM154, TMEM156, TMEM17, TMEM176A, TMEM176B, TMEM232, TMEM244, TMEM271, TMEM40, TMEM45A, TMEM52B, TMEM59L, TMEM79, TMEM91, TMSB4X, TMT1A, TMTC2, TNFAIP3, TNFRSF8, TNFRSF9, TNFSF8, TNNC1, TNNT1, TNNT2, TNS2, TPRG1L, TPRX2, TRAF1, TRAPPC6A, TREML2, TRIB1, TRIB2, TRIL, TRIM54, TRIM66, TRIM74, TRMT1L, TRPC4, TRPM6, TRPV2, TSPAN11, TSPAN18, TSPOAP1, TTN, TYMP, TYRP1, UNC5CL, UNC5D, UPP2, USP18, USP53, UST, VAT1L, VAV1, VEGFC, VEPH1, VGLL3, VNN1, VSTM2L, VWA2, WBP2NL, WDFY4, WDR31, WFDC10B, WFDC12, WFDC3, WIPI1, WNT11, WNT5B, WNT6, WT1, XIRP2, XKR9, XPC, XRCC4, YOD1, ZACN, ZBED2, ZBED8, ZBTB16, ZBTB32, ZBTB38, ZDHHC12, ZFP2, ZFP41, ZNF114, ZNF138, ZNF296, ZNF334, ZNF362, ZNF429, ZNF467, ZNF474, ZNF503, ZNF572, ZNF582, ZNF606, ZNF624, ZNF688, ZNF726, ZNF730, ZNF774, ZNF783, ZNF793, ZNF804A, ZNF837, ZRANB3, ZSWIM9
